Paper: PMC13796756
Gene lists read by software from the paper's tables and supplementary files (Rummagene). Names were converted to human gene symbols, whatever the organism studied; row order is not kept.

Column: vzag143_supplementary_data.docx-4-Symbol
Genes (38): C1QA C1QB C1QC CCL13 CCL17 CCL19 CD14 CD163 CD3E CD4 CD68 CD69 CHI3L1 CHIT1 CLEC12A CLEC4E CXCL10 CXCL9 FBP1 FCRL2 FCRL3 FN1 IFNG IL15 IL21 IL6 ITGAM LILRB1 LYZ MARCO MMP9 OSM SIGLEC7 SIGLEC9 SPP1 TBX21 TNF XCL1
